Paper: PMC3429074
Source: Rummagene, which extracts columns of genes from supplementary tables. Genes are given as human symbols even where the study used another organism, and not in the table's order.

Column: fphys-03-00303.nxml--Gene_abbrev
Caption: biological pleiotropic effects on muscles and bones, as well as other tissues, in Table **2**  Candidate genes and pathways with pleiotropic action on the musculoskeletal system [modified from (Karasik and Kiel, 2010) with permission]SEX HORMONESARESR1COMTGROWTH HORMONE/INSULIN-LIKE GROWTH FACTORSIGF1TRANSFORMING GROWTH FACTOR-β SUPERFAMILYTGFB1*MSTN*VITAMIN D SIGNALINGVDRINFLAMMATORY CYTOKINESIL6IL15TNFOTHER PATHWAYSBMP2PPARG*MEF2CNR3C1*PTNNOTCH1NOTCH2RETNSOX17SOX6NFKB1LMNAFOXO1VCPACTN3
Genes (21): LMNA, ESR1, PTN, SOX6, RETN, IL15, VCP, COMT, BMP2, AR, IL6, TNF, FOXO1, NFKB1, SOX17, IGF1, VDR, NOTCH1, MEF2C, ACTN3, NOTCH2
